Paper: PMC3109565
Gene lists read by software from the paper's tables and supplementary files (Rummagene). Names were converted to human gene symbols, whatever the organism studied; row order is not kept.

Column: bcr2803.nxml--Unnamed_0
Caption: defined differentially expressed genes as no less than 1.3-fold change [31]. Comparative analysis of LNA-antimiR-**2**  Regulated mRNAs in BC cells after miR-21 knockdown determined by oligo arrayGene NameANKRD46ACTN4NR0B1HIRACOL18A1SAMD11EIF4A2SFRS16NP_079316IL18BPGBF1GNPDA1SPUF_HUMANPLXNA1STMN3NP_056236-AP2B1HIST1H2ACPRKCISLC25A3CCNE1DCAMKL1GNG12Q8TAY7NP_653284NP_055182
Genes (20): DCLK1, GNG12, GBF1, AP2B1, CLASRP, IL18BP, H2AC6, NR0B1, SAMD11, CCNE1, PRKCI, EIF4A2, SLC25A3, PLXNA1, ANKRD46, ACTN4, STMN3, GNPDA1, HIRA, COL18A1
